Paper: PMC12210385
Source: Rummagene, which extracts columns of genes from supplementary tables. Genes are given as human symbols even where the study used another organism, and not in the table's order.

Column: ijbsv21p3827s1.pdf-14-HAVCR2
Genes (6): TNFSF4 ADORA2A CD48 CD28 TNFRSF14 CD160

Column: ijbsv21p3827s2.xlsx-S2-Table_S2_Summary_of_39_TLS_genes_analyzed_in_this_study; ijbsv21p3827s2.xlsx-S3-Table_S3_The_prognostic_value_of_39_TLS_genes_in_ccRCC_patients
Genes (39): CSF2 CCL8 PDCD1 IL2RA CD38 TNFRSF17 CCL21 CCL2 MS4A1 CXCL9 SH2D1A CXCL13 CCL4 IL10 CD5 CXCR3 TIGIT SGPP2 CCL20 STAT5A IL1R1 CD4 CD200 CXCL11 TRAF6 CCL5 ICOS IRF4 SDC1 IL1R2 CD40 GFI1 CXCL10 CCL18 IGSF6 CCR5 CCL3 CCL19 FBLN7

Column: ijbsv21p3827s2.xlsx-S4-Table_S4_Spearman_correlation_analysis_of_the_39_TLS_genes
Genes (37): CD200 CCL5 PDCD1 TRAF6 SH2D1A FBLN7 CD38 CD5 CD40 CXCR3 IL10 IL2RA ICOS CCL8 CCL18 CCR5 SGPP2 CXCL9 IL1R2 GFI1 CXCL10 CCL21 CCL2 CCL4 CSF2 CXCL11 IL1R1 CCL19 CD4 SDC1 MS4A1 CXCL13 IGSF6 TNFRSF17 IRF4 TIGIT CCL3

Column: ijbsv21p3827s2.xlsx-S4-Unnamed_1
Genes (38): TIGIT CCL3 GFI1 IL1R1 SGPP2 CCR5 CXCL13 TRAF6 CCL18 CCL4 CD200 CSF2 CXCL11 CD4 IGSF6 CCL20 CCL19 PDCD1 CD38 CXCL10 CCL5 IL2RA CCL8 MS4A1 IL1R2 CD40 SDC1 CCL21 FBLN7 CXCL9 STAT5A CD5 TNFRSF17 SH2D1A ICOS CXCR3 IL10 IRF4

Column: ijbsv21p3827s2.xlsx-S11-Table_S11_Prognostic_analysis_of_549_DEGs_using_a_univariate_cox_regression_model
Genes (546): ITGA4 LTA ANKRD44 LGALS9 CSF3R DNMT1 ICAM3 CRTAM ITGB2 TRPM2 TRAF1 THBS2 MPEG1 C1orf162 PRDM8 CD302 C1QA MICB TNFSF8 CTSS HGF C1QB ADAMDEC1 IL12RB1 BCL11B ARL11 CCDC88B TBXAS1 RAB27A EVI2A TNFRSF1B SP140 LAT2 CKB ITGAM RAC2 DPYD PDCD1 NCF2 KLRC4 ICOS FGL2 SLC37A2 PLCB2 MS4A4A HSPB6 NKG7 OLR1 PLAC8 CCR4 SECTM1 HLA-DQB2 TMEM156 OTULINL GNA15 RASAL3 ZNF683 TASL ARHGAP9 TMC8 HLA-DQA2 TOP2A VNN2 SCML4 CALHM6 PTGER4 UBE2L6 FCRL3 LTB LTBP4 CCR5 FLNC CD79A S1PR4 CCL5 BMAL2 CD226 CYSLTR2 RAMP1 DAPP1 LILRB2 GLIPR2 GBP5 BIN2 XCL2 CCR2 LAX1 MNDA RGS10 SH3BP1 LPAR5 AOAH CD3E SAMHD1 ARHGAP30 CMBL NIBAN1 NELL2 UCP2 PILRA CSF1R GNB4 HAPLN3 PIK3CG FASLG IFNG CLEC2B AXL APOL6 CD53 GFI1 CSF1 SIGLEC7 PARVG HLA-DPA1 SYT11 CYBB LAG3 PLXNC1 PRKCB XCL1 GZMM INPP5D NLRC4 ISG20 FCER1G LRRC25 LCK ZBP1 TIGIT CD3G APOBEC3C CD4 HVCN1 ITGAL MX2 FERMT3 FCGR1A LSP1 CTSW KCNA3 TAP1 LAIR1 DGKA TAGAP LIMD2 SLFN12L WDFY4 S100A4 HCST HLA-DQA1 CTSK CTLA4 SLA APOBEC3G APOL1 EMB DUSP2 LY75 GPR65 PLAAT4 PIK3R5 TLR1 JAKMIP1 SLAMF1 WAS COTL1 ASB2 SPN RASSF5 JAK2 CD7 FGD2 IL7R TRAFD1 IPCEF1 CD48 CSF2RB DOCK2 IL2RG PLTP PTAFR CLIP4 ALOX5 DCN PRF1 DENND2D POU2F2 LAMP3 IRF4 GPR18 C1QC CD300LF EFHD2 TRAT1 CD27 PYHIN1 ADAM8 CD180 PTPN6 OASL RCSD1 CLEC10A SH2D2A HLA-DQB1 IKZF1 P2RY10 NCR3 RASGRP1 LYZ SASH3 CCL3 ADORA3 LCP2 CLEC2D HPSE HLA-G CD200R1 RGS19 LY86 HSH2D ADAP2 PIK3CD SIT1 PSTPIP1 TAP2 CD8B FGF7 JAK3 IMPA2 KBTBD8 GPR174 GZMH CYTIP CD6 MMP19 KLHL6 TBC1D10C CD69 CCN5 ACAP1 PLEK PTPRC DOK2 LST1 IL21R GPR34 CD274 CYTH4 EBI3 PARP15 CD96 CES1 CD38 AIF1 ADA2 HS3ST2 ALPL CD8A SAMD9 SELL LIPA TNFSF4 CCL4 DES STAT4 DEF6 HLA-DPB1 PTPN22 CCL18 HAVCR2 APOL3 IFI27 LCP1 SPI1 CHIT1 CXCL16 ATP2A3 CD1C CD244 DOCK10 GLIPR1 ADAM12 HLA-DMA PTPN7 EMILIN1 AGAP2 PODN SLAMF7 ZBED2 SLAMF6 TNFSF13B SLC1A3 PSMB10 TNFAIP6 CCL13 CXCL11 LAPTM5 WARS1 CIITA CXorf65 XCR1 VAMP1 RTN1 SELPLG DOCK11 LAMB3 CD28 SMOC2 CDCP1 LYN BTLA MS4A6A TLR7 GZMA CCDC80 PSME2 HCK SMAP2 LOXL1 IL10RA EVI2B SMIM43 IL2RB BCL2A1 CORO1A RASGEF1A CYRIB TIPE2 UNC13D TNIP3 FCGR2B CLEC7A GBP4 CCDC69 MAP4K1 LMNB1 C16orf54 CD80 CEACAM21 CD84 HLA-DRA GBP1 PDGFRA TNFRSF9 CD33 ETV7 IL18BP STX11 PIM2 TLR10 NLRC3 TYMP HLA-DOA APOBEC3D HLA-DOB APOE BATF CD247 STAT1 CST7 FMNL1 RNASE2 NFAM1 SERPING1 PIK3AP1 PLEKHO1 LY9 EPSTI1 FYB1 EOMES SIRPG KIF21B GPNMB CXCL13 MOXD1 CCR8 THEMIS SH2D1A CD3D ZNF831 CARD11 MYO1G NCF1 PSMB9 FGD3 STAT5A NOD2 SERPINB9 TENT5C SH3KBP1 WIPF1 MSR1 CD52 NFATC2 SLC24A3 FPR3 GIMAP2 KLRK1 CXCR3 LOXL3 ZNF101 ABCD2 GZMB CD14 TLR8 ANKRD22 SLCO2B1 CCR7 LAP3 SLC15A3 NCKAP1L LILRB4 FCGR2A CLEC4A ALPK2 SAA1 PSTPIP2 RFX5 TM6SF1 TMC6 CD5 CCL22 TOX SLAMF8 GPSM3 RGS18 SAMSN1 PRELP CXCR6 CLEC12A NLRC5 EPB41L2 CASP4 TCIRG1 CD300C KLRB1 CSTA RUNX3 CXCL10 SIGLEC14 CD2 PIP4K2A NCF4 C3AR1 PTGDS GRAP2 FCGR3A ITK ALOX5AP IL16 HCLS1 CD72 C7 AKNA CD40LG ARHGAP15 CSK ACSL5 APOBEC3H CCR1 PDCD1LG2 SIGLEC9 BATF2 SIGLEC8 BTK VAV1 MRGPRF APOL4 TXK DUSP4 STK17B DPEP2 IRF1 SAMD3 AIM2 RNASE6 TREM2 CXCL9 GPR141 SEMA4A FMOD FNBP1 IGSF6 CCL21 ERAP2 ZAP70 PRR5L CD37 TLR6 IL15RA SRGN TLR4 SFMBT2 P2RY13 MYD88 MS4A1 MCOLN2 IKZF3 RHOH TMSB4X TRAF3IP3 HLA-DMB MYO1F ISLR GAS7 UBASH3A ADCY7 SNX20 GCH1 CD86 TFCP2L1 SLA2 KLRG1 GMIP FCRL6 SIGLEC10 CASP1 SIRPB1 LPXN PLEKHO2 TYROBP TLR2 F3 FOXP3 GAB3 CD300A CD74 IRF8 GBP2 SIRPB2 OAS2 GPR171 COL16A1 MFAP4 FAM78A ITGAX TRPV2 LILRB1 GZMK GPR183 ENPP3 SAMD9L MS4A7 MAFB LUM
